Paper: PMC2719916
Source: Rummagene, which extracts columns of genes from supplementary tables. Genes are given as human symbols even where the study used another organism, and not in the table's order.

Column: pgen.1000608.s012.xls-Supplementary_Table_8-Supplementary_Table_8_Primer_sequences
Caption: the top SNPs and overlapped regions were amplified and sequenced using primers listed in **Table S8**  Primer sequences.(0.03 MB XLS)  Click here for additional data file
Genes (23): TAP2, POMZP3, SELENOF, RNH1, ATP5IF1, ELP5, SLC35B3, PPIL2, PARP2, WARS2, CD46, ATP5MK, ZNF83, PTER, SIRAL2, CAST, EFCAB13, MRPL43, SNX11, IRF5, ERAP1, ULK4, ERAP2
